Source: Rummagene, which extracts columns of genes from supplementary tables. Genes are given as human symbols even where the study used another organism, and not in the table's order.

Genes (16): TP53, PCNA, PRKDC, IFITM2, JUNB, ATF3, BRCA1, BST2, ABL1, COL5A2, POLR2G, HHEX, PTTG1, SERPINA3, POLD3, RAD17
Column: 1479-5876-4-3.nxml--Gene_ID
Caption: mRNA expression levels and protein expression in tissue arrays from sarcoma patients [24] (Table **1**)  Candidate markers of response* to YondelisIFITM2TP53COL5A2JUNBBST2HHEXSERPINA3ATF3ABL1BRCA1ERCC2 XPDERCC3 XPBPCNAPOLD3POLR2GPRKDCPTTG1RAD17

Paper: PMC1334219
